Source: Rummagene, which extracts columns of genes from supplementary tables. Genes are given as human symbols even where the study used another organism, and not in the table's order.

Genes (128): ABCA7 ACCS ADGB AGO2 AKT2 ANKLE2 ANKRD33B AOPEP ASAP2 CCDC88C CCND2 CHID1 CHRM4 CNTD1 CUX1 DEK DIP2C DLG5 DNAJA4 DNAJC16 DNMBP DRC11 ELOVL7 EZH1 FAR1 GALNT12 GET4 GNAS HDAC4 HDLBP HECTD1 HK1 HLA-DOA HMGA2 HOMER3 IPO7 KDM4B KIF1B KLF17 KLHDC1 LATS2 LRRC9 LYRM9 MAGI2 MED13L MLF2 NAA15 NMNAT1 NOD2 NUAK1 NUBPL NUDT3 NXN OPCML OSBP2 PCNT PDE8A PHF14 PHLDB2 PKD1 POR PPP1CC PPP2R2B PPP4R3A PRAG1 PSMF1 PTPN9 PXDNL QKI RAD54L RBM38 RERE RMDN1 RNF213 RNF220 RPS14 RWDD1 RXFP1 RYR2 SCMH1 SDR9C7 SH3RF1 SIPA1L3 SLC11A2 SLC25A39 SLC2A8 SLC38A4 SLC4A4 SLC9D1 SNX9 SRGAP2 SRPK2 SSBP3 STARD4 TAOK1 TATDN2 TDRD1 TET3 TLDC2 TMEM178B TMIGD1 TOP1MT TOP6BL TRAP1 TRAPPC9 TRIM24 TRIM39 TRIM44 TRIM60 TSNARE1 TXLNB USP22 USP6 WAPL WDFY3 WDR43 ZBTB42 ZC3H18 ZFPM2 ZMYND8 ZNF138 ZNF146 ZNF268 ZNF350 ZNF418 ZNF668 ZNF738 ZNRF2
Column: IJC-158-1489-s001.xlsx-Data-Unnamed_1

Paper: PMC12811204
